Paper: PMC6894489
Source: Rummagene, which extracts columns of genes from supplementary tables. Genes are given as human symbols even where the study used another organism, and not in the table's order.

Column: 12871_2019_Article_895.nxml--Cytokine
Caption: IP-10, and increased the concentrations of IL-5, IL-7, IL-17 and PDGF (Tables 1 and **2**)  Statistically significant ≥10% changes of 10 cytokines in the propofol groupPDGFIP-10IL-5IL-7IL-17MIGHGFMCP-1CTACKMIF
Genes (9): IL5, HGF, MIF, IL17A, CXCL10, CCL27, CCL2, IL7, CXCL9
